Source: Rummagene, which extracts columns of genes from supplementary tables. Genes are given as human symbols even where the study used another organism, and not in the table's order.

Genes (5): GYPC HDLBP KPNB1 SMARCC2 ZNF185
Column: v1.xml-TABLE_7-Gene_symbol; v1.xml-TABLE_8-Gene_symbol

Paper: PMC13523091
